Paper: PMC8900415
Source: Rummagene, which extracts columns of genes from supplementary tables. Genes are given as human symbols even where the study used another organism, and not in the table's order.

Column: 12957_2022_2508_MOESM1_ESM.xlsx-Sheet1-A_total_of_1093_immune-related_lncRNAs_were_identified_by_co-expression_analysis
Caption: Additional file 1: Table S1. A total of 1093 immune-related lncRNAs were identified by co-expression analysis
Genes (679): A2M, ABCC4, ACKR1, ACTG1, ACVR1B, ACVR1C, ACVR2A, ACVR2B, ADA2, ADAR, ADIPOQ, ADIPOR2, ADM, ADRM1, AGER, AHNAK, AIMP1, AKT1, AKT2, AKT3, AMH, ANGPTL1, ANGPTL2, ANGPTL4, ANOS1, ANXA6, AP3B1, APLNR, APOBEC3A, APOBEC3F, APOBEC3G, APOD, AQP9, ARAF, AREG, ARTN, B2M, BCL10, BCL3, BECN1, BID, BIRC5, BMP1, BMP3, BMP6, BMP8A, BMPR1A, BMPR2, BRAF, BRD8, BST2, BTC, BTK, C3, C3AR1, C5, C5AR1, CALCA, CALCRL, CALR, CANX, CASP3, CAT, CBL, CBLB, CBLC, CCL11, CCL13, CCL18, CCL19, CCL2, CCL20, CCL21, CCL22, CCL23, CCL24, CCL3, CCL3L1, CCL4, CCL4L2, CCL5, CCL8, CCN1, CCN2, CCR1, CCR4, CCR5, CCR7, CCRL2, CD14, CD19, CD1C, CD1D, CD209, CD22, CD247, CD320, CD3D, CD3E, CD3G, CD4, CD40, CD40LG, CD48, CD70, CD72, CD74, CD79A, CD79B, CD81, CD86, CD8A, CDC42, CDH1, CDK4, CDNF, CETP, CHGB, CHP2, CHUK, CIITA, CKLF, CLCF1, CLDN4, CLEC11A, CMKLR1, CMTM1, CMTM3, CMTM4, CMTM6, CMTM8, COLEC12, CR2, CREB1, CRIM1, CRIPTO, CRLF1, CRLF3, CSF1, CSF1R, CSF2RA, CSF2RB, CSF3R, CSK, CSRP1, CTLA4, CTSB, CTSE, CTSG, CTSL, CX3CL1, CXCL10, CXCL11, CXCL12, CXCL13, CXCL14, CXCL16, CXCL5, CXCL6, CXCL8, CXCL9, CXCR1, CXCR2, CXCR4, CXCR6, CYBB, CYLD, DAXX, DCK, DDX17, DEFA5, DEFA6, DES, DHX58, DKK1, DMBT1, DUOX1, EBI3, ECD, ECPAS, EDN3, EDNRA, EDNRB, EED, EIF2AK2, ELN, ENG, EPOR, ERAP1, EREG, ESRRA, F2R, FABP2, FABP4, FAM3C, FAM3D, FAS, FASLG, FCER1G, FCGR2B, FCGR3A, FCGR3B, FCGRT, FGF18, FGF19, FGF2, FGF7, FGFR1, FGFR2, FGFR4, FGFRL1, FGR, FLT1, FLT4, FOS, FPR1, FPR2, FURIN, FYN, GBP2, GCG, GIPR, GMFB, GMFG, GNLY, GPI, GRB2, GREM1, GREM2, GRK2, GRN, GSK3B, GUCA2A, HBEGF, HCK, HCST, HDGFL3, HFE, HLA-A, HLA-B, HLA-C, HLA-DMA, HLA-DMB, HLA-DOA, HLA-DOB, HLA-DPA1, HLA-DPB1, HLA-DQA1, HLA-DQA2, HLA-DQB1, HLA-DRA, HLA-DRB1, HLA-DRB5, HLA-E, HLA-F, HLA-G, HMGB1, HMOX1, HNF4A, HNF4G, HRAS, HSPA2, HSPA8, ICAM1, ICOS, IDO1, IFIH1, IFITM1, IFNAR1, IFNAR2, IFNLR1, IGF1R, IGF2R, IGL, IKBKB, IKBKG, IL10RA, IL10RB, IL11RA, IL12RB1, IL15, IL15RA, IL16, IL17D, IL17RA, IL17RC, IL17RE, IL18R1, IL1A, IL1B, IL1R1, IL1R2, IL1RAP, IL1RN, IL20RB, IL21R, IL22RA1, IL24, IL27RA, IL2RA, IL2RB, IL32, IL36R, IL6R, IL6ST, IL7, IL7R, ILK, INHBA, INHBB, INSL3, INSL5, INSR, IREB2, IRF1, IRF3, IRF7, IRF9, ISG15, ISG20, ITGAL, ITGAV, ITGB2, JAG1, JAG2, JAK1, JAK2, JUN, JUND, KDR, KITLG, KRAS, LANCL1, LBP, LCN12, LCP2, LEAP2, LEPR, LGMN, LGR4, LGR5, LIF, LILRB3, LIMS1, LMBR1, LMBR1L, LOC102724971, LRP1, LRSAM1, LTB, LTB4R, LTB4R2, LTBP1, LTBP2, LTBP3, LTBP4, LTBR, LTF, LYN, LYZ, MALT1, MAP2K1, MAP2K2, MAP3K14, MAP3K8, MAPK1, MAPK14, MAPK3, MAPK8, MARCO, MAVS, MC1R, MET, MICA, MICB, MIF, MMP12, MMP9, MR1, MSR1, MUC4, MUC5AC, MX1, MYDGF, NAMPT, NCK1, NCK2, NCOR2, NDRG1, NEDD4, NENF, NFAT5, NFATC1, NFATC2, NFATC3, NFATC4, NFKBIA, NFKBIB, NFKBIZ, NFYA, NFYB, NGFR, NLRX1, NOD1, NOD2, NPR1, NR1D2, NR1H2, NR1I2, NR2C1, NR2C2, NR2F2, NR2F6, NR3C1, NR3C2, NR4A1, NR4A2, NR4A3, NR6A1, NRAS, NRP1, NRP2, NRTN, NTS, OASL, OBP2B, OGFR, OGN, OLR1, ORM1, OSM, OSMR, PAEP, PAK2, PAK4, PCSK1, PDCD1, PDF, PDGFA, PDGFB, PDGFC, PDGFD, PDGFRA, PDGFRB, PDGFRL, PDIA3, PDK1, PGRMC2, PI15, PI3, PIK3CA, PIK3CB, PIK3CD, PIK3CG, PIK3R1, PIK3R5, PLAAT4, PLAU, PLAUR, PLCG1, PLCG2, PLSCR1, PLTP, PLXNA1, PLXNA3, PLXNB1, PLXNB2, PLXNC1, PLXND1, PML, PPARA, PPARD, PPARG, PPIA, PPP3CA, PPP3CB, PPP3R1, PPP4C, PRDX1, PRDX2, PRF1, PRKCA, PRKCB, PRKCG, PRKCQ, PRLR, PROK2, PSMB8, PSMC2, PSMC3, PSMC4, PSMC5, PSMC6, PSMD10, PSMD11, PSMD13, PSMD14, PSMD2, PSMD3, PSMD4, PSMD5, PSMD6, PSMD8, PSME1, PSME2, PSME3, PTAFR, PTGDR2, PTGDS, PTGER2, PTGS2, PTK2, PTK2B, PTN, PTPN11, PTPN6, PTPRC, PYY, R3HDML, RABEP1, RABEP2, RAC1, RAC2, RAC3, RAF1, RARA, RARB, RASGRP1, RASGRP3, RBP5, RBP7, REG1A, RELA, RELB, RETNLB, RFX5, RFXANK, RFXAP, RHOA, RIGI, RNASE2, RNASEL, ROBO1, ROBO3, RORA, RXRA, S100A11, S100A12, S100A13, S100A16, S100A5, S100A6, S100A8, S100A9, S100P, S1PR1, S1PR2, SAA1, SAA2, SBDS, SCG2, SDC2, SDC3, SDC4, SECTM1, SEM1, SEMA3A, SEMA3C, SEMA3G, SEMA4A, SEMA4B, SEMA4D, SEMA5A, SEMA6B, SEMA6C, SEMA7A, SEPTIN7, SFTPA2, SH2D1A, SH3BP2, SHC1, SHC2, SKIC2, SLC11A1, SLC22A17, SLIT2, SOCS1, SOCS3, SORT1, SOS1, SOS2, SP1, SPP1, SRC, SSTR5, STAT1, STC1, SYK, SYTL1, TAFA5, TANK, TAP1, TAP2, TAPBP, TAPBPL, TBK1, TCF7L2, TEC, TEK, TFRC, TG, TGFA, TGFB1, TGFB2, TGFB3, TGFBR1, TGFBR2, TGFBR3, THBS1, THRA, TIE1, TLR1, TLR2, TLR3, TLR4, TLR8, TMSB10, TMSB15A, TMSB4X, TNC, TNF, TNFAIP3, TNFRSF10A, TNFRSF10B, TNFRSF12A, TNFRSF13C, TNFRSF14, TNFRSF17, TNFRSF18, TNFRSF25, TNFRSF4, TNFRSF9, TNFSF10, TNFSF12, TNFSF13, TNFSF13B, TNFSF15, TNFSF4, TNFSF9, TOR2A, TPM2, TPT1, TRAF3, TRIM22, TRIM5, TRPC4AP, TYK2, TYMP, TYROBP, UBR1, UBXN1, UCN, ULBP2, UNC93B1, VAV1, VAV3, VCAM1, VEGFA, VEGFB, VEGFC, VIM, VIP, VIPR1, WFDC2, WNT5A, ZAP70, ZC3HAV1, ZC3HAV1L, ZYX
